Gene lists read by software from the paper's tables and supplementary files (Rummagene). Names were converted to human gene symbols, whatever the organism studied; row order is not kept.

Genes (5): ABL2, CYP4F12, GLTP, P4HA1, P4HA2
Column: fcell-09-677831.nxml--Gene
Caption: × (0.211) + [ABL2 × (0.179)] + [CYP4F12 × (−0.167)] + [GLTP × (−0.347)] (**Table 1**)  Clinical significance of the 5-metabolic gene signature-based risk score in predicting prognosis of patients in cervical cancerP4HA2P4HA1ABL2CYP4F12GLTPRisk score = Gene expression × Coefficient

Paper: PMC8264424
